Paper: PMC9412714
Gene lists read by software from the paper's tables and supplementary files (Rummagene). Names were converted to human gene symbols, whatever the organism studied; row order is not kept.

Column: RA-012-D2RA02831J.nxml--Catechins
Caption: species ionization modes compared with the standard compound database were identified in CGT (ESI **Table 1**)  The individual catechins for LC-MS/MS analysisRTGCEGCCECEGCGGCGECGCG
Genes (5): CTSG GC GCG POMT1 QPCT
